Paper: PMC8632620
Gene lists read by software from the paper's tables and supplementary files (Rummagene). Names were converted to human gene symbols, whatever the organism studied; row order is not kept.

Column: fendo-12-774997.nxml--Symbol
Caption: degree of connectivity and identified 10 hub genes, and the genes are listed in **Table 6**  The top 10 genes in the network are ranked in order of degreeEGFRFOSSERPINE1LEPHGFEGR1SPP1HNRNPA2B1IGF2ENG
Genes (10): EGFR, EGR1, ENG, FOS, HGF, HNRNPA2B1, IGF2, LEP, SERPINE1, SPP1

Column: Table_1.docx-0-Gene_symbol
Caption: expressed mRNAs consisting of 52 downregulated and 206 upregulated DEGs ( Figure 2B and **Supplementary Table SI**)  Click here for additional data file
Genes (206): ABI3BP, ACP2, ADAM12, AFF1, ANGPT2, ANKRD12, ARHGAP26, ARID5B, ARL5A, ATP6V1C2, BCL6, BCLAF1, BGN, C1GALT1, C6orf89, C9orf78, CALD1, CASP4, CAST, CBR1, CCK, CCN1, CDK11B, CDK17, CEACAM1, CITED4, CLIC4, COBLL1, COL17A1, COL18A1, CREB3L2, CRHBP, CSF2RB, CSF3R, CSHL1, CTSF, CYP19A1, DAB2, DDX23, DDX3Y, DERL3, DHRS2, DNASE1L3, DUSP1, ECM1, EGFR, EGR1, EID2, EIF3A, EIF4G2, ENG, EPB41L2, ERBB3, ERRFI1, ERV3-1, ERVW-1, EWSR1, F5, FLT1, FMR1, FNDC3B, FOS, FOSB, FRZB, FSTL3, GADD45G, GBA1, GCM1, GCSH, GJA5, GNB1, GNG11, GOLGA4, GP6, HAPLN1, HBA1, HBA2, HBG2, HDLBP, HEXB, HGF, HLA-C, HLA-DRB1, HLA-G, HMGN3, HMSD, HNRNPA2B1, HNRNPD, HNRNPH3, HP1BP3, HPGD, ID1, IGF2, IGFBP1, IL1RAP, INHBA, INSIG1, ITGA5, KIF2A, KLF4, KLF5, KMT2E, KRTAP26-1, LAIR2, LAMC1, LDHA, LEP, LIFR, LIMCH1, LIMS3, LUC7L3, LYNX1, LYZ, MME, MPHOSPH8, MT-ATP8, MTSS2, MUC15, MXRA7, MYADM, MYZAP, NARS1, NDEL1, NDRG1, NECTIN3, NECTIN4, NFE2L1, NFYC, NME2, NSRP1, NUCB2, NUCLEOLIN, P3H2, PAPPA, PAPPA2, PDCD4, PGF, PHACTR2, PLA2G2A, POR, PPP1R12A, PPP1R13L, PPP1R14A, PROCR, PROSER1, PRRC2C, PSG11, PSIP1, RAC1, RAP1B, RBM25, RBM5, RBP4, RPS4Y1, RRBP1, SCIN, SEC62, SEMA6A, SERPINE1, SH3BP5, SIL1, SLC38A1, SLC7A8, SLCO2A1, SNAP23, SOCS1, SOX18, SPP1, SPTLC3, SRP72, SRRM2, SRSF11, STAG2, STS, SUB1, SYF2, SYNCRIP, TAC3, TACC2, TAF15, TCEAL4, TFAP2A, TFPI, THY1, TINCR, TLR3, TMEM54, TOP1, TPBG, TPP1, TRIQK, TSC22D1, TSC22D3, UBAP2L, UBE2V1, UCK2, VAMP5, VAV3, VGLL3, VPS4B, WAC, XPO7, ZFAND3, ZFAT, ZNF595, ZNF888
